Paper: PMC10824720
Source: Rummagene, which extracts columns of genes from supplementary tables. Genes are given as human symbols even where the study used another organism, and not in the table's order.

Column: 41419_2024_6477_MOESM2_ESM.docx-0-Unnamed_0
Genes (9): IGF2BP3, METTL14, FTO, IGF2BP2, ALKBH5, IGF2BP1, WTAP, ULK1, METTL3
